Gene lists read by software from the paper's tables and supplementary files (Rummagene). Names were converted to human gene symbols, whatever the organism studied; row order is not kept.

Genes (482): ABCA8 ABHD4 ACBD6 ACTC1 ACVR2B ACVRL1 ADARB1 ADH1B ADPRS ADSS1 AFG2A AKT1 ALLC AMMECR1L ANAPC16 ANKHD1 ANKMY1 ANKRD1 ANKRD37 ANTXR1 AP3M1 AP4M1 APEX1 APOBEC3C APOF APOL3 APRT ARFGAP3 ARGLU1 ARMC1 ARMC12 ARMCX3 ARPC1B ASPSCR1 ASTE1 ASXL1 ATE1 ATG12 ATP6V1E1 AURKA AXL B3GALT4 BAG1 BCL2L13 BEND5 BHMT2 BRAF BRME1 BSG BSND BUD23 C16orf86 C1QTNF6 C22orf39 C6orf89 C8orf33 CA14 CALU CARTPT CASK CASS4 CASTOR1 CBFA2T2 CCDC43 CCL21 CCL26 CCL3L3 CD244 CD80 CDK2AP2 CDK5 CDK9 CDKL3 CEP72 CEP97 CETN1 CETN3 CFAP300 CGRRF1 CHRAC1 CIAPIN1 CISD1 CLPS CLUL1 CMAS CMSS1 CMTM4 CNOT7 CNTROB CPSF3 CSAG3 CSF2 CSNK2A1 CSNK2A2 CST2 CST4 CT45A3 CTDSP1 CTRB1 CUL1 CYGB DDX21 DERL2 DHRS2 DIMT1 DIRAS1 DNAJB7 DNAJC5B DNAJC8 DNTT DRG1 DYNC2LI1 ECHDC1 EDF1 EHHADH EIF1 EIF1AY EIF3E ELOB ELOF1 ELSPBP1 ENTPD3 ENY2 EPHA1 EPHA7 EPHA8 ERI1 ERN1 EXOSC8 FAM204A FAU FCN1 FGF12 FGF18 FGF8 FGFR1 FGGY FIBP FKBP3 FN3KRP FNDC4 FRMD8 FUZ GABARAP GABARAPL2 GAS2L3 GASK1B GATD1 GCC1 GCDH GCLM GGA2 GLIPR2 GLRA2 GNLY GNRH2 GSTO2 GTF2E2 GTF2IRD2 H2AC13 H2AC18 H2AC20 H2AC21 H2AC6 H2AZ2 H2BC1 H2BC17 H2BC21 H2BC5 H2BC9 HADH HBS1L HDDC2 HDGFL3 HEATR9 HMGB1 HMGN3 HNRNPA1 HNRNPH3 HSD11B1 HSH2D HTN3 IARS2 IFI30 IFNA13 IFNA2 IFNA21 IFNA5 IFNA6 IGLL1 IGSF1 IL18RAP IL23A IL26 IL27 IL2RG IL5 IL7 IMPACT ING2 INSR IPPK IRAK4 ISG20 ITGB1BP1 ITGB3BP ITM2C JCHAIN JHY KASH5 KCNAB2 KCNN2 KCNRG KIFC1 KLF8 KLHDC9 KLHL6 KRT4 LARP1 LARP7 LCE3D LDHAL6B LGALS1 LGALS3 LGALS7 LGALS8 LIMD1 LIPT1 LLPH LMAN1 LRAT LRRC59 LTAP1 LYSMD3 MACROH2A1 MAIP1 MANF MAP2 MAP3K9 MAPK8 MCTS1 MDK MED31 MET METAP2 METTL15 MGAT4B MGMT MITD1 MMP13 MRM2 MRPS12 MRPS33 MRPS6 MRS2 MUSTN1 MYF6 MYLK3 MYO5C MYOZ1 N4BP2L2 NAALADL2 NDUFA11 NDUFB10 NECAB2 NEK2 NEK4 NEK7 NELFE NFE2 NFKBIB NHP2 NMRK2 NMT1 NMT2 NOL7 NOP16 NPM1 NVL OARD1 OLA1 OR3A1 ORAI2 ORC6 OTUD6B OTUD7B P2RX6 P2RY2 PACRG PAH PAK1IP1 PANK3 PASK PCBD2 PCBP4 PCDHB16 PCNA PCTP PDAP1 PDE6H PDPN PDXDC1 PFDN1 PHF21B PINX1 PKLR PLAT PMAIP1 PMP2 POGZ POLB POLH POLR1C POP5 PPAN PPP1R16B PPP4R3A PRELID2 PRKG1 PRKRA PRMT1 PRMT6 PRMT8 PROK1 PROZ PRR15 PRRC2B PRSS37 PSMB4 PSMD7 PTCD2 PTCD3 PTCHD1 PWWP3A RAB10 RAB28 RAB35 RABGGTB RALB RAP1B RAP2C RBM34 RBP2 RCBTB1 RDH12 RFC5 RFK RGS2 RGS3 RGS5 RHOB RIMS4 RIOK1 RIT1 RNF151 RNF4 RNFT2 RNH1 RNLS RNPC3 RPL22 RPL23 RPL23A RPL26L1 RPL29 RPL30 RPL31 RPL36 RPL37 RPL38 RPL39L RPS20 RPS25 RPS26 RPS27L RPS28 RPS6KA6 RPS6KB1 RRM1 RSBN1L RTN4 S100A13 S100A16 SCP2 SDR16C5 SDR42E1 SEPHS2 SERAC1 SERF1A SERPINE2 SETD3 SFXN3 SGPL1 SH3TC1 SLC12A6 SLC66A3 SLC6A6 SLC9B2 SMAP1 SMCO4 SMCP SNRNP27 SOHLH2 SP140L SPACA9 SPANXB1 SPANXC SPANXD SPANXN4 SPATA17 SPATA19 SPC24 SPIN2B SPRR2G SPRR4 SPZ1 SREK1 SRP19 SRSF1 SRSF3 SRSF9 SS18L2 STAP1 STKLD1 STX5 SUSD4 SVBP TAF1B TAF9 TAFA5 TARBP2 TBC1D26 TBXAS1 TCEA1 TCF7L2 TEX30 THAP1 TIMCC TM6SF1 TMA7 TMEM192 TMEM204 TMEM263 TMPO TOMM6 TOR1AIP2 TP53TG3 TPGS2 TPT1 TRA2A TRIM40 TRIM41 TRIM55 TRIT1 TRMT10B TSKU TTPAL TWF1 UBD UBE2E2 UBE2S UBE2V1 UCN3 UPF3A UPP1 USP36 UTP4 UXT VCY1B VPS36 VRK1 WDR5 WNK3 YY1 ZFPL1 ZFYVE28 ZMAT4 ZMYM5 ZNF346 ZNF8 ZNF880 ZSCAN31
Column: mmc4.xlsx-S3_-_DRAs-Unnamed_1

Genes (458): AAAS ABHD11 ABHD17A ACSM3 ACTN4 ADAMTSL1 ADAP2 ADAT2 ADAT3 ADCK5 AGO2 AHDC1 AIFM2 AKR1A1 AKR1C1 AKR7A2 AKT1S1 ALDH16A1 ALDH4A1 AMBP AMT ANAPC4 ANGPTL2 ANKRD39 ANKRD44 ANKS6 ANXA1 ANXA2 APEX2 AQP9 ARHGDIG ARHGEF5 ARL6 ARPP19 ASMTL ATAT1 AURKB B4GALT7 BARX1 BBS7 BDNF BLVRA BMERB1 BMP2K BMPR1A BMPR1B BPHL BPI BRINP2 BRSK1 BUD31 C11orf52 C14orf119 C16orf78 C1orf162 C3orf18 C5AR2 CAMK2A CAPN5 CAPN7 CAPZA3 CASP7 CCDC32 CCIN CCL17 CCNB2 CCT6B CCT7 CD247 CD300E CDCA7 CDK18 CDK2 CDK3 CDK7 CELF1 CELF2 CENATAC CERS6 CGB1 CHCHD7 CHEK2 CILP2 CKLF CLEC1A CLIP4 CLK3 CMBL CMTM1 CMTM3 CNIH1 CNP COPB2 COPS2 COPS5 CORO2A COX15 COX6A2 COX6B2 CPEB4 CPNE1 CPNE2 CRIP2 CRY2 CRYBA1 CRYM CSRNP3 CSRP1 CSRP2 CSRP3 CSTF2 CTSL CYB561D2 CYBRD1 CYP26A1 CYP2R1 CYTH1 DBI DBNDD2 DCAF5 DCANP1 DDB1 DDO DDX19B DDX49 DEGS2 DERL1 DIABLO DIDO1 DNAJB2 DNAJB8 DNAJC30 DNAJC4 DOK5 DUSP11 DUSP13B DUSP14 DUSP21 ECH1 EDC3 EIF1AX EIF3L EIF4E2 ELAC2 ELAVL1 EMC9 ENKD1 ENOX2 ENPP7 EPB41L1 EPB41L5 ERG ESRRA ETNPPL ETV7 EVA1A EYA2 F11R F8 FAM120B FAM133A FAM156B FAM50A FANCM FARSA FBXL12 FBXO8 FDCSP FHL1 FITM1 FMR1 FRMD3 FRMD5 GAGE1 GALE GALNT7 GATA3 GBGT1 GCLC GCSAM GDE1 GJB6 GLUL GMDS GPD1 GPS1 GPX2 GRB10 GRB7 GRIA2 GSDME GSG1L GSN GSTM3 GUCA1A GUK1 HBEGF HCFC2 HIBCH HLA-DRA HMCES HMOX1 HOOK3 HOXA1 HOXB5 HOXC6 HOXC8 HPF1 HRH1 HS3ST1 HSD17B3 ICAM4 IFI27L2 IFT81 IGSF10 IL17RB IL17RE IL25 IL36B IL9 IMPA1 IP6K2 IVD JADE1 JAGN1 JMJD6 JRK KAT7 KCNAB1 KCNIP4 KCNJ2 KEAP1 KIAA0930 KRTAP26-1 LDAH LIMCH1 LRRC42 LY6D MAGEA3 MAK MAK16 MAL MAP3K14 MAPK14 MAPRE1 MARCHF1 MARK3 MARK4 MBP MECR MED17 MED24 MEMO1 MEOX1 MICU1 MOB3A MOB3C MPG MRM3 MRPS34 MRRF MTG1 MTHFD2 MTMR2 MTOR MYDGF MYOT NAA80 NADSYN1 NAGK NAMPT NANS NARS2 NCALD NCAM2 NCAPH2 NDST1 NDUFAF7 NDUFB6 NGLY1 NIPSNAP1 NME7 NPM2 NR2C1 NSL1 NTRK1 NXT2 ODAPH OSBPL11 PANK1 PAPSS2 PARD6B PARP3 PARS2 PCCB PCIF1 PDCD6 PDLIM2 PECR PFN2 PGM3 PHF10 PHYH PHYKPL PLA2G4D PLEKHF2 PLK1 PLK3 PLPP5 PLXDC2 PNKP POLG2 POMK PON3 PPHLN1 PRCP PRKAG2 PRKAR2A PRMT9 PRPF40A PSAT1 PSMA4 PSMB1 PSMD11 PSME2 PTPN1 PTPN7 PWWP2B PXDC1 PXMP4 QPCTL RAB5IF RAD23A RAPGEF3 RAPGEF4 RASD2 RASGRP2 RDH11 REM1 RETN RETREG3 RETSAT RFX3 RHOBTB3 RIC8A RLBP1 RNF112 RNF13 RNF170 RNGTT ROR1 RPA1 RPA2 RPAIN RPAP3 RPUSD2 RTF1 RTKN2 RTL8A RTN4IP1 RXRG S100A2 SAA1 SDCCAG8 SEC16B SEC31A SERPINA4 SERPINB6 SH2D1B SLAIN1 SLC22A9 SLC25A11 SLC25A24 SLC25A26 SLC31A1 SLC35A2 SLC39A1 SLC52A1 SLX1B SMAD1 SMG5 SMYD3 SNRNP35 SOCS2 SP140 SPRY2 SRD5A1 SRPK2 SRRT ST6GALNAC3 STAC3 STK16 STYX SUCLG2 SYNGR2 SYT4 TARS1 TBC1D22B TBCK TCEAL8 TCP10L TEC TEKT3 TFB2M TGM1 THAP4 TIMM23 TIPE1 TLL1 TM4SF4 TMEM109 TMEM143 TMEM17 TMEM234 TMEM254 TMUB1 TPH1 TPM1 TPM3 TPRA1 TRABD TRH TRIM15 TRIM43 TRIM44 TRMT1L TRPC4AP TRPM8 TSFM TTC16 TTC27 TTPA TYW2 UAP1 UBA1 UBE2A UBL5 UBOX5 UBQLN4 UBXN10 UMPS USP2 VPS28 VPS29 VRK3 VWF WARS2 WDFY4 WDR33 WNT3A ZAP70 ZBED1 ZC3HAV1L ZDHHC15 ZFAND1 ZKSCAN1 ZNF808 ZRSR2
Column: mmc4.xlsx-S3_-_DRAs-Unnamed_2

Genes (36): C3orf18 CD247 CDK12 CPSF3 EMG1 ERF EVA1A GCDH GKN2 GSTM3 HBEGF HMOX1 HOXA1 HSH2D IARS2 IFI27L2 IGSF1 JMJD6 KCNAB2 KCNIP4 MAEL MPG MRM2 MRRF NDUFB6 NR2C1 OR3A1 PSME2 PWWP2B RETREG3 RNF170 SP140 TPM1 VANGL1 VRK3 VSIG1
Column: mmc4.xlsx-S3_-_DRAs-Unnamed_4

Genes (12): CPSF3 EMG1 GCDH GKN2 HSH2D IARS2 IGSF1 KCNAB2 MRM2 OR3A1 UPP1 VANGL1
Column: mmc4.xlsx-S3_-_DRAs-Unnamed_5

Genes (25): C3orf18 CD247 CDK12 ERF EVA1A GSTM3 HBEGF HMOX1 HOXA1 IFI27L2 JMJD6 KCNIP4 MAEL MPG MRRF NDUFB6 NR2C1 PSME2 PWWP2B RETREG3 RNF170 SP140 TPM1 VRK3 VSIG1
Column: mmc4.xlsx-S3_-_DRAs-Unnamed_6

Genes (254): ABCA8 ABCF2 ABHD17A ACMSD ACRV1 ADAT2 ADRM1 AHDC1 AIMP2 AKR1A1 AKT1S1 ALDH4A1 AMBP ANGPTL2 ANKS6 AP4M1 APEX2 APRT ARHGAP12 ARL6 ARMC12 ASTE1 BCL2L13 BLVRA BMERB1 BMPR1B C16orf78 C1orf162 C3orf18 CAPN7 CASP7 CCDC106 CCL17 CCL21 CCT6B CCT7 CD247 CDC50A CDCA7 CDK2 CDK5 CDK7 CDKL3 CETN1 CFAP300 CISD1 CKLF CMAS CNP COLEC10 COPS5 CPLX2 CPSF3 CRYM CSRP2 CSTF2 CYP2R1 DBF4B DBNDD2 DCAF5 DDX19B DNAJB2 DNAJB8 ECH1 EDC3 EIF1AX ENOX2 EPB41L5 ERN1 ESRRA ETNPPL EVA1A EXOSC8 EYA2 FAM120B FAM194C FDCSP FGFR1 FHL1 FMO5 FMR1 FRMD5 FRMD8 GAGE1 GBGT1 GCDH GJB6 GLUL GRB7 GRIA2 GSTM3 GSTO1 GSTO2 GUCA1A H2AC18 H2AC20 HBEGF HCFC2 HDAC4 HDDC2 HMCES HMOX1 HOOK3 HOXA1 HOXC6 HPF1 HRH1 HSH2D HSPBP1 IARS2 IFI27L2 IFNA2 IFNA21 IFNA6 IFNG IL18RAP IL27 IL2RG IP6K2 IRAK4 IVD JAGN1 JMJD6 KASH5 KCNAB2 KCNIP4 KEAP1 KIAA0930 KLK5 LDAH LDHAL6B LGALS1 LGALS7 LGALS8 LIMCH1 LMNTD1 LMO1 LRRC42 LRRC59 LSMEM1 LSMEM2 MAL MAP4K4 MAPK14 MBP MECR MEOX1 MPG MRGPRF MRM2 MRRF MTG1 MTHFD2 MTMR2 MVB12B NAALADL2 NABP1 NCAM2 NCAPH2 NEK4 NGLY1 NKD2 NPM2 NR2C1 NSL1 P2RX6 PAH PANK1 PAPSS2 PCBD2 PCCB PCTP PDAP1 PDGFB PDXDC1 PFN2 PHYKPL PI3 PIM1 PLPP5 POMGNT2 PON3 PPHLN1 PPM1L PPP1R16B PPP2R5C PRCP PRKD1 PRMT9 PSAT1 PSMB1 PSMD11 PSME2 PTCD2 PWWP2B PWWP3A RABEP2 RALGPS1 REM1 RETREG3 RFX3 RIC8A RLBP1 RNF13 RNF170 RPAIN RPAP3 RPS6KA6 RTF1 SDCCAG8 SDR16C5 SEC31A SETD3 SH3RF2 SLC22A9 SLC25A26 SLC5A2 SLX1B SMYD3 SOCS2 SOHLH2 SP140 SPACA9 SPATA19 SPATA24 SPRY2 STAC3 STX5 TAFA5 TARS1 TIMM23 TIPE1 TMEM126B TMEM143 TPGS2 TPM1 TPRA1 TRH TRIM17 TRIM44 TRMT1L TTC16 UAP1 UBQLN4 VEGFA VPS36 VRK3 WDFY4 WNK2 YKT6 ZAP70 ZNF740 ZRSR2 ZSCAN31
Column: mmc4.xlsx-S3_-_DRAs-Unnamed_8

Genes (93): ABCA8 ABCF2 ACMSD AIMP2 AP4M1 APRT ARMC12 ASTE1 BCL2L13 CCL21 CDC50A CDK5 CDKL3 CETN1 CFAP300 CISD1 CMAS COLEC10 CPLX2 CPSF3 DBF4B ERN1 EXOSC8 FGFR1 FMO5 FRMD8 GCDH GSTO1 GSTO2 H2AC18 H2AC20 HDAC4 HDDC2 HSH2D IARS2 IFNA2 IFNA21 IFNA6 IFNG IL18RAP IL27 IL2RG IRAK4 KASH5 KCNAB2 KLK5 LDHAL6B LGALS1 LGALS7 LGALS8 LMNTD1 LMO1 LRRC59 LSMEM1 LSMEM2 MAP4K4 MRGPRF MRM2 MVB12B NAALADL2 NABP1 NEK4 NKD2 P2RX6 PAH PCBD2 PCTP PDAP1 PDGFB PDXDC1 PI3 PIM1 POMGNT2 PPP1R16B PTCD2 PWWP3A RPS6KA6 SDR16C5 SETD3 SH3RF2 SOHLH2 SPACA9 SPATA19 SPATA24 STX5 TAFA5 TMEM126B TPGS2 UPP1 VEGFA VPS36 WNK2 ZSCAN31
Column: mmc4.xlsx-S3_-_DRAs-Unnamed_9

Genes (162): ABHD17A ACRV1 ADAT2 ADRM1 AHDC1 AKR1A1 AKT1S1 ALDH4A1 AMBP ANGPTL2 ANKS6 APEX2 ARHGAP12 ARL6 BLVRA BMERB1 BMPR1B C16orf78 C1orf162 C3orf18 CAPN7 CASP7 CCDC106 CCL17 CCT6B CCT7 CD247 CDCA7 CDK2 CDK7 CKLF CNP COPS5 CRYM CSRP2 CSTF2 CYP2R1 DBNDD2 DCAF5 DDX19B DNAJB2 DNAJB8 ECH1 EDC3 EIF1AX ENOX2 EPB41L5 ESRRA ETNPPL EVA1A EYA2 FAM120B FAM194C FDCSP FHL1 FMR1 FRMD5 GAGE1 GBGT1 GJB6 GLUL GRB7 GRIA2 GSTM3 GUCA1A HBEGF HCFC2 HMCES HMOX1 HOOK3 HOXA1 HOXC6 HPF1 HRH1 HSPBP1 IFI27L2 IP6K2 IVD JAGN1 JMJD6 KCNIP4 KEAP1 KIAA0930 LDAH LIMCH1 LRRC42 MAL MAPK14 MBP MECR MEOX1 MPG MRRF MTG1 MTHFD2 MTMR2 NCAM2 NCAPH2 NGLY1 NPM2 NR2C1 NSL1 PANK1 PAPSS2 PCCB PFN2 PHYKPL PLPP5 PON3 PPHLN1 PPM1L PPP2R5C PRCP PRKD1 PRMT9 PSAT1 PSMB1 PSMD11 PSME2 PWWP2B RABEP2 RALGPS1 REM1 RETREG3 RFX3 RIC8A RLBP1 RNF13 RNF170 RPAIN RPAP3 RTF1 SDCCAG8 SEC31A SLC22A9 SLC25A26 SLC5A2 SLX1B SMYD3 SOCS2 SP140 SPRY2 STAC3 TARS1 TIMM23 TIPE1 TMEM143 TPM1 TPRA1 TRH TRIM17 TRIM44 TRMT1L TTC16 UAP1 UBQLN4 VRK3 WDFY4 YKT6 ZAP70 ZNF740 ZRSR2
Column: mmc4.xlsx-S3_-_DRAs-Unnamed_10

Genes (1566): AADAT AATF ABCA8 ABCF1 ABHD11 ABHD14A ABHD14B ABL2 ABR ABT1 ABTB1 ACAD9 ACADS ACAP2 ACBD6 ACCS ACOT8 ACP1 ACTN2 ACTRT1 ACVRL1 ADAP2 ADAT1 ADAT2 ADAT3 ADCK5 ADD2 ADH1B ADH5 ADM ADPRS ADSS1 AEBP2 AFAP1L2 AGFG1 AGO2 AGO4 AHCYL1 AHDC1 AHNAK2 AHSG AICDA AIFM3 AIMP1 AIRIM AKNAD1 AKR1A1 AKT1S1 ALB ALDH4A1 ALDH7A1 ALKBH1 ALOX12 ALOX15B ALOX5 AMDHD2 AMMECR1 AMOT AMOTL2 AMT ANGPTL2 ANGPTL7 ANKHD1 ANKRD13A ANKRD17 ANKRD22 ANKRD39 ANXA11 AP2M1 AP5Z1 APOA1 APOA2 APOBEC3F APOL3 APPL1 APPL2 AQP7 ARAF ARF5 ARFGAP3 ARHGAP12 ARHGAP15 ARHGAP24 ARHGAP4 ARHGEF40 ARID3A ARIH2 ARK2N ARL4A ARL4D ARL6IP1 ARL8B ARL9 ARMCX3 ARNT ARPC1B ASAH1 ASAP2 ASB8 ASB9 ASCC2 ASGR1 ASIC2 ASPA ASPNAT ATAT1 ATL2 ATP5MF ATP5MK ATP5PB ATP5PD ATP5PF ATP5PO ATP6AP1 ATP6V0D1 ATP6V1D ATP6V1G2 AURKB AURKC AVPI1 BAG2 BAG3 BAG5 BAIAP2 BBS10 BCAP31 BCCIP BCL10 BCL7C BDH1 BDH2 BDNF BHMT2 BIN1 BLCAP BLVRA BLVRB BMERB1 BMPR1B BNIPL BOP1 BPHL BRAF BRMS1 BRSK1 BST1 BTC BTN1A1 BTN3A3 BTRC BUD31 C10orf88 C11orf52 C11orf71 C16orf78 C16orf86 C17orf58 C19orf44 C19orf73 C1orf116 C1orf174 C22orf31 C8orf34 C9orf78 CA2 CA3 CACYBP CALCOCO1 CAMK1D CAMK2N2 CAMKMT CAMKV CAPN10 CAPN5 CAPN7 CAPRIN1 CAPSL CARD18 CARHSP1 CARS1 CASP4 CASS4 CAST CASZ1 CAVIN4 CBLN4 CBX1 CCDC107 CCDC190 CCDC25 CCDC28B CCDC33 CCDC6 CCDC78 CCDC82 CCIN CCL17 CCL19 CCL21 CCL24 CCL26 CCL27 CCL3L3 CCNG1 CCT7 CD151 CD247 CD2BP2 CD300LF CD40 CD44 CD68 CDC14A CDC20 CDC25C CDC37 CDC40 CDC42EP1 CDC42EP3 CDC42EP4 CDC45 CDC7 CDCA7 CDCA7L CDK10 CDK17 CDK2 CDK5R1 CDK7 CDKL1 CDKL3 CDKN1A CDKN1B CDKN2AIP CENATAC CEP112 CEP72 CEP85 CERS6 CFAP53 CFD CFDP1 CFHR2 CGB1 CGB3 CHAC2 CHAF1B CHCHD2 CHD2 CHID1 CHORDC1 CHST11 CHTOP CIAO1 CIAO2B CIBAR2 CILK1 CIMAP1D CIMIP4 CIRBP CITED1 CKLF CLCF1 CLDN1 CLDND2 CLEC10A CLEC1A CLEC2B CLIP3 CLK3 CLMB CLTA CLTRN CLUL1 CMAS CMTM1 CNBP CNDP1 CNIH4 CNN3 CNP CNTD1 CNTROB COA5 COA8 COG3 COMMD1 COMMD2 COMT COPS2 COPS7A CORO2A CORT COX11 COX14 COX15 COX4I1 COX6A2 COX6B2 COX8A COXFA4 CPB1 CPEB4 CPNE2 CPSF3 CPZ CREB1 CRIP1 CRIP2 CRY1 CRY2 CRYGN CRYM CSAG1 CSDC2 CSN3 CSNK1A1 CSNK1D CSNK1E CSNK1G1 CSRNP3 CSRP1 CST2 CSTB CSTF1 CSTF2 CT47A11 CTBP2 CTDNEP1 CTDSP1 CTNNA1 CTRB1 CTTN CUL3 CWC15 CWF19L2 CXCL11 CXCL12 CXCL13 CXCL9 CYB561D2 CYB5R1 CYP26A1 CYP26B1 CYP39A1 CYP4A11 CYP4F11 CYP4Z1 CYSRT1 CYTL1 DAP DAP3 DAZAP2 DBF4B DBNDD2 DCAF15 DCAF7 DCANP1 DCUN1D3 DDC DDI1 DDIT4 DDO DDR2 DDX18 DDX39B DDX4 DDX42 DDX49 DDX6 DECR1 DECR2 DEGS2 DELE1 DENR DEPDC1B DERL1 DGLUCY DHDH DHPS DHRS2 DHRS4L2 DHRS7B DHX40 DHX58 DIO1 DIRAS1 DIRAS2 DLG3 DMPK DMTN DNAAF11 DNAAF4 DNAAF6 DNAI1 DNAJB6 DNAJB8 DNAJB9 DNAJC30 DNAJC4 DNAJC8 DNALI1 DNASE1L3 DNM2 DOK1 DPM3 DPP3 DRC3 DRICH1 DSN1 DTD2 DTWD1 DUS1L DUSP11 DUSP15 DUSP26 DUSP7 DYNC1LI2 DYNLT1 DYNLT2B DYRK1A DYRK1B DYRK2 ECH1 ECHDC2 ECHS1 EDIL3 EDN2 EEF1G EEPD1 EFCAB14 EFS EGFLAM EHF EIF1AX EIF1AY EIF2B1 EIF2B5 EIF2S1 EIF5 ELAVL1 ELAVL3 ELF5 ELP3 EMB EMC2 ENC1 ENDOV ENKD1 ENO2 ENOPH1 ENSA EPB41L4A EPB41L5 EPHA3 EPHA7 EPM2A EPM2AIP1 EPS8L2 EQTN ERAS ERCC3 ERCC6L ERF ERG ERGIC1 ERMN ERO1B ESRRA ETNPPL ETS2 ETV4 ETV5 ETV7 EVA1A EVI5L EXO1 EXOSC1 EXOSC3 EYA2 F8 FA2H FAABTP FAAH2 FABP7 FAM111A FAM114A2 FAM120B FAM120C FAM124A FAM133A FAM168B FAM184A FAM194C FAM90A1 FAM9C FANCM FANK1 FBXL12 FBXO21 FBXO32 FBXO6 FBXO7 FBXO8 FBXW11 FCGR1A FCGR3A FDCSP FGF10 FGF16 FGF18 FGFBP2 FGL1 FHL1 FHL3 FIP1L1 FLT3LG FMC1 FMNL1 FMR1 FNDC11 FOXI1 FRMD5 FRMD8 FRS3 FSD1 FSIP1 FTL G6PC1 GAGE1 GAK GALNT10 GALNT12 GALNT3 GAR1 GARIN2 GAS7 GATA1 GATA3 GATD1 GBE1 GBGT1 GBP6 GFER GHRH GIMAP2 GIMAP5 GIMAP8 GIT2 GJA5 GJB2 GJB6 GKN1 GLB1L GLIPR2 GMNN GNA11 GNG5 GOLM2 GON7 GORAB GPATCH3 GPBP1L1 GPKOW GPT GPX2 GRAMD1C GRB10 GRHL1 GRK3 GRK4 GTF3C3 GTPBP6 GTPBP8 GYPE GZMA GZMM H2AC13 H2BC3 H3-3B HAGHL HAUS1 HAUS3 HAVCR2 HBEGF HCFC1R1 HCFC2 HCLS1 HCST HDDC3 HEATR9 HGS HIBCH HINT1 HIP1R HIPK3 HLA-DRA HLCS HMCES HMG20A HMGB4 HMOX1 HNF4A HNRNPA0 HNRNPC HNRNPF HOATZ HOGA1 HOMER2 HOMER3 HOOK3 HOXB5 HOXC6 HOXC8 HPD HPRT1 HRH1 HS3ST1 HSD17B3 HSDL1 HSH2D HTN3 HTR1E HTR5A HYPK IAPP IARS2 ICOS IDI2 IER3 IFI27L2 IFI35 IFI6 IFIT5 IFNA17 IFNGR2 IFNW1 IFT38 IFT54 IFT70B IGSF10 IL17A IL17RE IL1R2 IL20 IL20RB IL21 IL23A IL27 IL38 IL4 ILKAP ILRUN IMP3 IMP4 IMPA1 INKA2 INO80E INSR INTS11 IPMK IQCH IRF2 IRF5 ISG20 IVD IZUMO1 JAG1 JAKMIP2 JCHAIN JKAMP JMJD6 JOSD2 JRK JTB KANK4 KANSL3 KASH5 KATNAL2 KCNAB1 KCNAB2 KCNE4 KCNIP4 KCNK7 KCNN2 KCNN3 KCTD10 KCTD7 KDM4D KIAA0513 KIAA0825 KIAA0930 KIAA1143 KIAA1217 KIF12 KIF3C KLC2 KLHL29 KLK13 KLK5 KPNA2 KPNA5 KRIT1 KRT15 KRT33B KRTAP13-3 KRTAP26-1 LAD1 LAIR1 LASP1 LCE3D LCP2 LDB1 LDLRAD3 LETMD1 LGALS3 LGALS7 LHFPL4 LIF LIG3 LIMD1 LIME1 LIMS1 LIN7B LIPT1 LMNTD1 LMO4 LMOD1 LRFN4 LRR1 LRRC1 LRRC20 LRRK2 LRRN4CL LRTM1 LSM14A LST1 LURAP1L LYRM1 LYRM2 LYSMD3 LYZL1 LZTFL1 MAB21L2 MAD2L1BP MAGEB3 MAGEF1 MAIP1 MAK MAK16 MALL MANF MAP2K2 MAP2K3 MAP3K10 MAP3K11 MAP3K14 MAP3K2 MAP3K7 MAP3K8 MAPK14 MAPKAPK5 MAPRE1 MAPRE2 MARCHF10 MARK3 MAT2B MBIP MBNL1 MBNL3 MBP MCCD1 MCTS1 MEAF6 MECOM MED29 MED4 MED6 MED8 MEF2D MESD MEST METAP1 METTL26 METTL2B METTL9 MFAP1 MFF MGAT4B MGAT5B MIGA2 MISO1 MITD1 MKKS MLIP MLLT3 MMGT1 MMP1 MMP19 MNDA MOB1A MOB1B MOB3A MOB3C MOBP MORN3 MPC2 MPG MPHOSPH6 MPP7 MPV17L MRAP MRGPRF MRM2 MRM3 MRPL11 MRPL14 MRPL16 MRPL19 MRPL20 MRPL21 MRPL28 MRPL3 MRPL34 MRPL40 MRPL47 MRPL51 MRPL52 MRPL55 MRPL58 MRPS11 MRPS12 MRPS14 MRPS16 MRPS17 MRPS18A MRPS18B MRPS24 MRPS33 MRPS34 MRRF MS4A15 MT1M MTCP1 MTERF4 MTG1 MTHFD2 MTHFR MTOR MTRF1 MTTP MTUS1 MUCL3 MUSTN1 MUTYH MVB12A MXD1 MYB MYL6B MYLK3 MYO5C MYOG NAA11 NAA25 NAA80 NAALADL2 NAB2 NABP1 NAP1L5 NAPG NCALD NCBP2 NCK2 NCOA4 NDE1 NDEL1 NDP NDUFA3 NDUFAB1 NDUFB2 NDUFB3 NDUFB7 NDUFS4 NDUFS7 NECAB2 NEIL2 NEK10 NEK2 NEK4 NEK6 NEK9 NELFA NETO1 NEU4 NFKBIA NFKBID NFS1 NGLY1 NINJ1 NIP7 NIPAL1 NIPSNAP1 NME6 NME8 NMI NMNAT2 NOL4L NOPCHAP1 NPR1 NR1D1 NR2C1 NR2C2AP NR4A1 NRBF2 NRN1 NRN1L NSG1 NSL1 NSRP1 NSUN4 NTRK1 NUDC NUMB NUP133 NUP35 NUP50 NUSAP1 NXPH2 OBP2A OCLN ODAPH ODF2 OLFM1 OLFML2B OPA1 OPTN OR10G8 ORAI2 ORC3 ORC4 OSBPL8 OSBPL9 OSM OTUB2 OTUD7B OXNAD1 P2RX1 P2RY2 P4HTM PABIR1 PABPC3 PABPC5 PACSIN2 PAGE2 PAGR1 PAH PAIP2 PALS1 PANK3 PAPOLA PAPSS2 PARD6A PARP15 PARS2 PARVA PATL1 PBK PCCB PCDHB16 PCGF5 PCID2 PCK2 PCLO PCMT1 PCYT2 PDCD5 PDCD6 PDCL PDE12 PDE4A PDGFB PDLIM2 PDPK1 PDSS2 PDXDC1 PDZD4 PDZD7 PDZK1 PECAM1 PEDS1 PF4V1 PFDN1 PFN1 PFN2 PFN4 PGM2 PGM2L1 PHAF1 PHC3 PHF20L1 PHLDA1 PHLDA3 PHYH PHYHD1 PHYHIP PHYKPL PIBF1 PICALM PICK1 PIGC PIGS PIK3C2A PIK3CD PIMREG PIN4 PIP4K2A PIP4K2C PKIB PKM PLAC8 PLCL2 PLEKHG5 PLEKHG6 PLK1 PLK3 PLPBP PLPP5 PLRG1 PLS3 PLVAP PMEPA1 PNKP PNPLA3 POGK POGZ POLD3 POLDIP2 POLG2 POLH POLL POLR1C POLR2E POLR2K POLR2M POLR3K PON3 POP5 POTEB2 PPDPF PPDPFL PPIA PPIE PPIL1 PPIL3 PPM1L PPP1R2C PPP1R8 PPP3CA PPT2 PPWD1 PRAP1 PRC1 PRKAA1 PRKAB1 PRKAB2 PRKACA PRKACG PRKAR2A PRKCQ PRMT2 PRMT9 PROK1 PRORP PRPSAP2 PRR30 PRRC1 PRRC2B PRRT2 PRSS33 PRUNE2 PSAT1 PSENEN PSMA4 PSMB1 PSMB2 PSMB8 PSMC5 PSMC6 PSMD11 PSMD9 PSME1 PSME2 PSMG1 PSPH PSRC1 PTCD2 PTCD3 PTCHD1 PTGDR PTGS2 PTHLH PTK2B PTP4A3 PTPN1 PTPN6 PTPRA PTRH2 PUM3 PUS7L PUSL1 PWWP2B PWWP3A PXMP4 QPCTL RAB27A RAB2B RAB39B RAB3IL1 RAB40B RAB40C RABEP2 RAD18 RAD51AP1 RAD51C RAD51D RAF1 RALGPS1 RAMP1 RAN RANGAP1 RAP1GDS1 RAPGEFL1 RASGEF1B RASGRP2 RASGRP3 RASL10B RASL11B RASL12 RASSF1 RBM17 RBM22 RBM4 RCOR3 RCSD1 RDH11 RECQL5 REEP4 RELL2 RETREG3 REXO5 RFX5 RGS10 RGS13 RGS14 RGS2 RGS22 RHBDD2 RHOH RHOXF2 RIC8A RIMS4 RIOK1 RIPK2 RITA1 RMDN3 RMI1 RND2 RNF112 RNF113A RNF170 RNF183 RNF20 RNLS ROR2 ROS1 RPAIN RPAP3 RPIA RPL11 RPL14 RPL23A RPL30 RPL34 RPL37 RPL37A RPP14 RPP25L RPP30 RPS10 RPS11 RPS12 RPS15 RPS16 RPS18 RPS19 RPS2 RPS20 RPS27L RPS6KA3 RPS6KA6 RPS6KB1 RPS6KB2 RPS9 RPTOR RPUSD2 RPUSD4 RRP15 RSAD1 RSBN1L RSRC2 RSRP1 RTF1 RTKN RTL8A RTN4IP1 RUFY3 RUMY2 RUNX1T1 RWDD2B RXRG RYBP S100A13 S100A16 S100A8 S100B SAFB2 SAMD8 SAP18 SASH3 SCAMP2 SCML4 SCNM1 SCO1 SCO2 SCRN3 SDCCAG8 SDHD SEC13 SEC14L2 SEC16B SEC23B SEC23IP SEC24C SEC31A SEC61B SECTM1 SELENOH SENP2 SEPHS1 SEPHS2 SEPTIN7 SERAC1 SERPINE2 SERPINF1 SERTM1 SETD3 SF3B3 SF3B4 SFT2D1 SGCD SH2D1B SH2D2A SH3BP2 SH3BP5L SH3GLB1 SIGLEC6 SIRT1 SIRT5 SIRT7 SKA3 SKAP2 SKIL SLAIN1 SLC1A6 SLC22A9 SLC25A11 SLC25A20 SLC25A27 SLC27A2 SLC30A7 SLC35A2 SLC35B1 SLC6A13 SLC6A6 SLC9B2 SLFNL1 SLX1B SMAP1 SMIM8 SMN2 SMOC2 SMPD3 SMTNL2 SMURF1 SMYD3 SNAP23 SNAP25 SNAP29 SNAP91 SNAPIN SNCA SND1 SNRNP35 SNRPC SNURF SNX19 SNX4 SNX7 SNX9 SOHLH2 SPAG11B SPAG9 SPATA24 SPATA32 SPATA7 SPC24 SPDEF SPDYA SPEM1 SPINK2 SPOUT1 SPP1 SPRR1B SPRR2G SPRY2 SPSB1 SPSB2 SRCIN1 SRPX SRPX2 SRSF12 SRSF3 SSBP2 SSBP3 SSX5 ST6GAL1 ST6GALNAC3 ST6GALNAC4 ST6GALNAC6 STARD3 STATH STAU1 STK3 STK31 STK33 STK39 STK4 STMN2 STOML2 STRAP STX11 STX2 STX3 STX5 SUCLG2 SUDS3 SURF2 SUSD2 SYCE1 SYCP3 SYDE1 SYNCRIP SYNDIG1 SYNGR2 SYT16 SYTL2 TADA3 TAF6 TAFA2 TAFA5 TAGAP TAOK3 TARP TARS1 TBC1D10C TBC1D23 TBC1D26 TBC1D7 TBCC TBCCD1 TBPL1 TCAF1 TCEA1 TCEAL3 TCEAL5 TCEAL9 TCF19 TCF25 TCL1B TCOF1 TCP10L TCP11L2 TDG TEAD2 TEC TECR TECRL TEKT1 TEKT2 TEN1 TERF1 TEX2 TEX264 TEX30 TEX47 TFPI2 TGFB1I1 TIA1 TIGD1 TIMM23 TIPE1 TIPIN TLE3 TM4SF19 TMEM100 TMEM107 TMEM120A TMEM134 TMEM14C TMEM167A TMEM170A TMEM18 TMEM182 TMEM237 TMEM254 TMEM263 TMEM270 TMEM31 TMEM43 TMEM92 TMEM97 TMOD1 TMOD2 TMSB10 TMSB4Y TMT1A TNFSF13 TNFSF14 TOM1 TOM1L2 TOMM20 TOP3B TOX2 TP53I13 TPPP TRA2A TRAPPC1 TRH TRIB1 TRIM17 TRIM21 TRIM41 TRIM62 TRIM65 TRIP10 TRMT1 TRMT1L TRMT2A TRMU TRPM8 TRPT1 TSC22D1 TSFM TSKU TSLIG2 TSLP TSPAN13 TSPAN31 TSPO TSPY2 TSSC4 TSSK2 TSSK6 TTBK2 TTPA TTPAL TUBE1 TWF1 TWSG1 TXN2 TYMS UBD UBE2D2 UBE2G1 UBE2J2 UBE2R2 UBE2S UBE2V1 UBE3D UBOX5 UBQLNL UBR3 UBXN6 UCN3 UEVLD URGCP USF1 USH1C USO1 USP14 USP2 USP3 UTP4 UVSSA UXS1 VAMP1 VAPA VAT1L VHL VKORC1 VPS29 VPS33B VPS52 VSIR VTN WASHC2C WDR25 WDR45 WDR45B WDR53 WEE1 WFDC11 WNT3A WNT4 WTAP XAF1 XIAP YAE1 YME1L1 YPEL1 ZBED1 ZBP1 ZC3HAV1L ZC3HC1 ZCCHC8 ZDHHC11 ZDHHC16 ZFYVE1 ZFYVE19 ZFYVE21 ZFYVE27 ZFYVE28 ZG16B ZHX2 ZKSCAN1 ZMYM3 ZMYM5 ZMYND11 ZNF165 ZNF207 ZNF280A ZNF346 ZNF414 ZNF574 ZNF581 ZNF683 ZNF691 ZNF695 ZNF8 ZNF808 ZRSR2 ZSCAN1 ZSCAN18 ZSCAN2 ZSCAN26 ZUP1
Column: mmc4.xlsx-S3_-_DRAs-Unnamed_12

Genes (794): ABHD11 ABHD14A ABT1 ACAD9 ACOT8 ACP1 ADAP2 ADAT1 ADAT2 ADAT3 ADCK5 ADH1B ADM AEBP2 AGO2 AGO4 AHDC1 AHSG AICDA AIFM3 AIMP1 AKR1A1 AKT1S1 ALB ALDH4A1 ALKBH1 ALOX12 ALOX15B ALOX5 AMMECR1 AMT ANGPTL2 ANKRD22 ANKRD39 AP2M1 APOA1 APOA2 APOBEC3F AQP7 ARAF ARF5 ARHGAP15 ARHGEF40 ARL4A ARL4D ARL6IP1 ARMCX3 ARPC1B ASB8 ASPA ASPNAT ATAT1 ATL2 ATP5MF ATP5MK ATP5PB ATP5PO ATP6V0D1 ATP6V1D ATP6V1G2 AURKB AURKC AVPI1 BCL7C BDH1 BDNF BLCAP BLVRA BMERB1 BMPR1B BPHL BRSK1 BST1 BTRC BUD31 C11orf52 C11orf71 C16orf78 C16orf86 C17orf58 C19orf73 C1orf174 C22orf31 CAMKMT CAPN10 CAPN5 CAPN7 CAPSL CBLN4 CCDC190 CCDC28B CCDC33 CCDC78 CCL17 CCL19 CCL21 CCL24 CCL26 CCL27 CCNG1 CCT7 CD151 CD247 CDC14A CDC20 CDC40 CDC42EP1 CDC7 CDCA7 CDK10 CDK17 CDK5R1 CDK7 CDKL1 CDKL3 CDKN1A CENATAC CFD CFHR2 CGB1 CHST11 CHTOP CIBAR2 CILK1 CIMAP1D CIRBP CKLF CLDN1 CLEC1A CLEC2B CLIP3 CLK3 CMTM1 CNBP CNIH4 CNP CNTD1 COA5 COA8 COMMD1 COMMD2 COMT CORO2A CORT COX11 COX14 COX15 COX4I1 COX6A2 COX6B2 COX8A COXFA4 CPEB4 CPNE2 CPZ CRIP1 CRIP2 CRY1 CRY2 CRYGN CRYM CSAG1 CSN3 CSNK1A1 CSNK1D CSNK1E CSNK1G1 CSRP1 CSTF2 CTDNEP1 CUL3 CXCL11 CXCL12 CXCL13 CYB561D2 CYB5R1 CYP26A1 CYP26B1 CYP39A1 CYP4Z1 CYTL1 DAP3 DBF4B DCANP1 DCUN1D3 DDC DDO DDX18 DDX39B DDX49 DDX6 DECR1 DECR2 DEGS2 DELE1 DENR DEPDC1B DERL1 DGLUCY DHRS2 DHX40 DHX58 DIRAS1 DIRAS2 DNAJB8 DNAJB9 DNAJC30 DNAJC4 DNAJC8 DNASE1L3 DPM3 DPP3 DUS1L DUSP11 DUSP15 DUSP26 DYNLT2B DYRK1A DYRK2 ECH1 ECHDC2 ECHS1 EDIL3 EDN2 EGFLAM EHF EIF1AX EIF2B1 EIF2S1 ELAVL1 ELAVL3 ELP3 EMC2 ENKD1 EPB41L4A EPB41L5 EPM2A ERAS ERCC3 ERG ERGIC1 ESRRA ETNPPL ETV7 EVA1A EXOSC1 EXOSC3 EYA2 F8 FA2H FAABTP FAAH2 FAM111A FAM120B FAM120C FAM124A FAM133A FANCM FANK1 FBXL12 FBXO21 FBXO32 FBXO8 FDCSP FGF10 FGF16 FGF18 FGFBP2 FHL1 FMC1 FMR1 FNDC11 FRMD5 FRS3 FTL G6PC1 GAGE1 GALNT10 GAR1 GATA1 GATA3 GBGT1 GHRH GIMAP2 GIMAP5 GIMAP8 GJB2 GJB6 GLB1L GLIPR2 GPX2 GRB10 GRK4 GTPBP6 GTPBP8 GYPE GZMA H2AC13 H2BC3 H3-3B HAGHL HAVCR2 HBEGF HCFC2 HCST HIBCH HLA-DRA HMCES HMGB4 HMOX1 HNRNPA0 HNRNPC HNRNPF HOATZ HOOK3 HOXB5 HOXC6 HOXC8 HRH1 HS3ST1 HSDL1 HTR1E HTR5A IER3 IFI27L2 IFIT5 IFNW1 IFT70B IGSF10 IL17A IL17RE IL20 IL21 IL23A IL38 IL4 IMP3 IMP4 IMPA1 INKA2 IQCH ISG20 IVD JKAMP JRK KCNAB1 KCNIP4 KCNK7 KCNN2 KCNN3 KDM4D KIAA0825 KIAA0930 KIF12 KLK5 KRIT1 KRTAP13-3 LCE3D LETMD1 LHFPL4 LIF LIME1 LIN7B LIPT1 LMNTD1 LMO4 LRR1 LRRC20 LRRK2 LRTM1 LSM14A LYRM1 LYRM2 MAB21L2 MAD2L1BP MAGEB3 MAGEF1 MAK MALL MANF MAP2K2 MAP3K8 MAPK14 MAPKAPK5 MARK3 MAT2B MBNL1 MBNL3 MBP MCCD1 MCTS1 MEST METAP1 METTL26 METTL2B METTL9 MGAT5B MISO1 MKKS MMGT1 MMP1 MMP19 MNDA MOB3A MOB3C MOBP MORN3 MPC2 MPP7 MPV17L MRGPRF MRM2 MRM3 MRPL11 MRPL14 MRPL16 MRPL19 MRPL20 MRPL21 MRPL3 MRPL34 MRPL40 MRPL47 MRPL51 MRPL55 MRPL58 MRPS11 MRPS12 MRPS14 MRPS16 MRPS17 MRPS18A MRPS18B MRPS24 MRPS33 MRPS34 MRRF MT1M MTERF4 MTG1 MTHFD2 MTOR MTRF1 MUTYH MVB12A MYB NAA11 NAA25 NAA80 NABP1 NCALD NDP NDUFB2 NDUFB3 NDUFB7 NDUFS4 NDUFS7 NEIL2 NEK6 NFS1 NIP7 NIPSNAP1 NME6 NPR1 NR2C1 NRN1 NRN1L NSL1 NSUN4 NTRK1 NUMB NUSAP1 NXPH2 OBP2A ODAPH OLFM1 OLFML2B OPA1 ORC3 ORC4 OSM P2RX1 PABPC3 PABPC5 PAPSS2 PARD6A PARP15 PARS2 PATL1 PCCB PCK2 PDCD6 PDGFB PDLIM2 PDSS2 PDZD4 PDZD7 PEDS1 PF4V1 PFN2 PFN4 PGM2 PGM2L1 PHAF1 PHLDA3 PHYH PHYHD1 PHYHIP PIK3C2A PIMREG PIN4 PLEKHG6 PLK1 PLK3 PLPBP PLPP5 PLRG1 PLVAP POGK POLDIP2 POLG2 POLH POLL POLR1C POLR2E POLR2K PON3 POP5 POTEB2 PRKAA1 PRKACA PRKACG PRKCQ PRMT9 PRORP PRR30 PRSS33 PSAT1 PSENEN PSMA4 PSMB1 PSMB2 PSMD11 PSME2 PSMG1 PSRC1 PTCD2 PTGDR PTHLH PTP4A3 PTPN1 PTPN6 PTRH2 PUM3 PUS7L PUSL1 PWWP3A PXMP4 QPCTL RAB27A RAB2B RAB39B RAB40B RAB40C RAD51C RAF1 RAMP1 RAP1GDS1 RAPGEFL1 RASGRP2 RASL10B RASL11B RASL12 RASSF1 RBM22 RBM4 RDH11 RECQL5 REEP4 RETREG3 REXO5 RGS13 RGS2 RHBDD2 RHOH RIC8A RIMS4 RIPK2 RITA1 RND2 RNF112 RNF170 RNF183 RPAIN RPAP3 RPL11 RPL14 RPL30 RPL34 RPL37 RPL37A RPP14 RPP25L RPP30 RPS10 RPS11 RPS12 RPS15 RPS16 RPS18 RPS19 RPS2 RPS20 RPS27L RPS6KA3 RPS6KB2 RPS9 RPUSD2 RPUSD4 RSAD1 RTL8A RTN4IP1 RUMY2 RWDD2B RXRG S100A13 S100A16 S100A8 SAP18 SCML4 SCNM1 SCO1 SCO2 SCRN3 SDCCAG8 SDHD SEC16B SEC31A SEC61B SELENOH SENP2 SERPINE2 SERPINF1 SETD3 SF3B4 SFT2D1 SH2D1B SH3BP5L SIRT5 SIRT7 SLAIN1 SLC1A6 SLC22A9 SLC25A11 SLC27A2 SLC30A7 SLC35A2 SLC35B1 SLC6A6 SLX1B SMTNL2 SMURF1 SMYD3 SNAPIN SNRNP35 SNURF SPAG11B SPATA24 SPINK2 SPOUT1 SPRR1B SPRR2G SPRY2 SRSF12 SSX5 ST6GAL1 ST6GALNAC3 ST6GALNAC4 ST6GALNAC6 STK39 STOML2 STX5 SUCLG2 SURF2 SYNCRIP SYNGR2 TAFA2 TARP TARS1 TBC1D10C TBC1D26 TBC1D7 TBCCD1 TBPL1 TCAF1 TCEA1 TCF19 TCF25 TCL1B TCP10L TEC TECR TECRL TERF1 TEX264 TEX30 TEX47 TFPI2 TIA1 TIMM23 TIPE1 TM4SF19 TMEM107 TMEM120A TMEM14C TMEM167A TMEM182 TMEM254 TMEM43 TMEM97 TMT1A TNFSF13 TNFSF14 TOMM20 TOP3B TP53I13 TRA2A TRAPPC1 TRH TRIB1 TRIM41 TRIM65 TRMT1 TRMT1L TRMT2A TRMU TRPM8 TRPT1 TSFM TSLP TSPAN13 TSPAN31 TSPO TSSK2 TSSK6 TTPA TWSG1 UBD UBE2D2 UBE2G1 UBE3D UCN3 UEVLD UPP1 URGCP USP2 USP3 UTP4 UVSSA UXS1 VKORC1 VPS29 VTN WDR25 WDR45 WDR45B WDR53 WNT3A WNT4 XAF1 XIAP YPEL1 ZBP1 ZC3HAV1L ZDHHC11 ZDHHC16 ZFYVE1 ZFYVE21 ZKSCAN1 ZMYND11 ZNF165 ZNF280A ZNF346 ZNF574 ZNF581 ZNF683 ZNF691 ZNF8 ZNF808 ZRSR2 ZSCAN1 ZSCAN2 ZSCAN26 ZUP1
Column: mmc4.xlsx-S3_-_DRAs-Unnamed_13

Paper: PMC12907111 (part 1 of 4)
